Paper: PMC5420795
Gene lists read by software from the paper's tables and supplementary files (Rummagene). Names were converted to human gene symbols, whatever the organism studied; row order is not kept.

Column: leu2016314x8.xlsx-Table_S6-Supplementary_Table_6_Target_addiction_and_gene_expression_correlation_of_top_nine_gene_in_parental_and_cytarabine_resistant_SHI-1_cells
Caption: Click here for additional data file
Genes (9): EBP CSNK2A2 BCL2A1 NR3C1 RARA CDK4 CSNK1A1L PIP5K1C DYRK2

Column: leu2016314x5.xlsx-Table_S3-Unnamed_1
Caption: Click here for additional data file
Genes (6): MGA AFF3 MOB1B DCK KRT8 SLC4A4

Column: leu2016314x5.xlsx-Table_S3-Unnamed_10
Caption: Click here for additional data file
Genes (925): ABCF2 LETM1 TRMT10A UGT2B7 XRCC2 LRIT3 DYNC2I1 CAMK2D BAIAP2L1 LRCH4 CASP6 AKR1B10 CPA5 HERC6 VGF INPP4B OR2A5 CALU CPED1 FGF2 RNF150 GAL3ST4 LAMB4 ANAPC10 PTN CPA4 CCDC71L SPP1 OR2A14 HPSE NPFFR2 FMC1 ARHGEF38 ARF5 ZNF425 UGT2B17 GRIA2 ENOPH1 TSC22D4 MFAP3L OR9A2 METTL2B PRSS37 CCNI AASS TMEM168 MAP9 CRYGN TECRL FSCN3 PTCD1 ING2 UTP3 CSN3 AKR1D1 CASP2 RAPGEF2 PLAC8 MARCHF1 GNRHR SCRG1 COL25A1 TMEM131L KLHL2 NDUFB2 FAM47E CADPS2 TAS2R5 HHIP PARM1 NYAP1 HPF1 OSTC PSMC2 LRP2BP CENPC KPNA7 CHPF2 ATP6V0E2 SPRY1 GALNTL5 ANXA3 DUS4L NAA15 FHDC1 MMAA NOAZFP HYAL4 BBS12 EZH2 ADCK2 H2AZ1 GC MET GATB CSN2 UGT2A3 RBM46 MUC7 UBE3C BBS7 DCLK2 CEP44 PRIMPOL CDHR3 TAS2R39 CCNY NPTX2 ZKSCAN5 GIMAP2 RPL34 METTL14 SCLT1 NEUROG2 ASZ1 PDGFC SCOC RAB33B NDST4 TET2 SH3D19 PRSS12 NUP54 SLC9B1 DNAJB6 NR3C2 TMEM176B ANKRD30A TRAM1L1 TRPV6 TCAF1 SH3RF1 ACTR3C GLRB DENND2A RINT1 SMR3B SLC4A4 PPBP ALKBH4 CCNG2 MNX1 TMEM209 IL2 TADA2B OR2F2 GCC1 FAM13A RWDD4 FNIP2 MKLN1 OR2F1 CXXC4 SSMEM1 OR2A7 SPOCK3 ZFP42 AHCYL2 SGMS2 ADAM29 NUB1 CBR4 TMEM184C NAAA UNC5C SLC26A3 RBM28 NCAPG2 KEL BLOC1S4 AIMP1 TMEM130 SEPTIN11 UGT2B10 RUFY3 MBLAC1 ADRA2C RAB19 HADH MRPL1 CNOT4 RASA4B USP53 UBA6 POLR2J CLEC2L ELMOD2 NUDT9 GUCY1A1 TNPO3 OR6V1 GIMAP7 TRIM2 NDUFA5 MUC12 LAMTOR3 PTPRN2 CLDN15 ZKSCAN1 HPGDS AFG2A CLGN ARLN ETNPPL CCNA2 TRPC3 EPHB6 EN2 CPE TAS2R4 ZNHIT1 SEC31A FGB LMBR1 ANTXR2 HELQ ABCG2 MUC3A SLC7A11 LAMTOR4 MAN2B2 WFS1 POT1 CHRM2 CREB3L2 PRRT4 ALB EMCN ADH1A LSMEM1 SNCA TACR3 PILRA RHEB ZNF827 RRH ELOVL6 ZNF394 MCUB ASIC5 DNAJB9 COG5 MDFIC ZC3HAV1 CXCL11 SLC26A5 GYPB MANBA GJD4 HERC3 ATOH1 GLRA3 ANXA5 DPP6 FREM3 CXCL2 DCTD CLEC5A PRKG2 TAS2R16 FRG2 MFSD8 OR2A2 GYPE EIF4E PCDH10 TTC29 PLOD3 AREG SPATA4 PRSS48 ADH1B DCHS2 CFAP97 TRIM4 CISD2 CFAP96 MSX1 TSPAN33 CAV1 SLC39A8 TLR3 ANXA10 PF4 SMAD1 PDAP1 TENM3 PKD2 DDX60 UCP1 CYP3A4 OR9A4 ADH7 NRP1 ASB15 SH3TC1 NOBOX UGT2B4 LRRC61 UBE2D3 ANKRD37 HERC5 SETD7 TMEM150C ZNF746 SRRT MRFAP1L1 CXCL1 SFRP2 STRIP2 TMPRSS11E TMEM213 SHROOM3 GIMAP5 MTTP TIGD4 NAF1 STPG2 NOCT SORCS2 INSIG1 TBC1D14 PUS7 AGFG2 LYAR ATF7IP2 HBP1 KLHDC10 TMPRSS11A SPMIP2 SMARCAD1 NOM1 TRIML1 OR2A1 POP7 GPR85 CYREN CHCHD3 HNRNPD GIMAP4 MGAM SRPK2 GJC3 TIGD2 ZGRF1 PF4V1 MSMO1 WDFY3 CDK5 MAB21L2 SLC10A7 PRDM5 LRRN3 AADAT ZSCAN25 UGT2B15 LHFPL3 ANKRD36 ZBTB49 CPSF4 SYPL1 ARFIP1 AGK TACC3 GIMAP8 TRIM56 SLC9B2 AGA RASGEF1B ELF2 FEZF1 TAS2R60 EXOC4 TBXAS1 CNPY4 DENND11 IQUB CUX1 BRAF GARIN1B ETFDH GALNT11 INTU ADH6 TMEM139 MUC17 TSPAN5 KCND2 QRFPR F11 UGT2B11 EVC2 CAPZA2 SFR1 CNTNAP2 CXCL6 ORAI2 LEF1 GRSF1 XRN1 PYURF PTPN13 C7orf33 FDCSP TMPRSS11F OR2AE1 FABP2 LARP7 MND1 ACTR3B PAXIP1 GALNT7 RNF32 PDHA2 NAPEPLD SMARCD3 ARPC1B ATP6V1F NPY2R ATP5MF-PTCD1 CSN1S1 GSTCD DNAJC2 BUD31 DOCK4 BDH2 AFP TMA16 SHH ENPP6 MGST2 PDE5A PCDH18 PPP3CA HTN3 SEC24D KMT2C IL21 JCHAIN TFR2 CUL1 CCDC136 GAB1 PPP1R3A THAP9 USO1 PIGY ZBED8L FBXO24 KMT2E CDKL2 STX18 PPP1R35 CENPU EPHA1 IMPDH1 SORBS2 ASB10 TES NEK1 ADAMTS3 LRGUK ACTL6B TMPRSS11D HIPK2 SOFU1 IFRD1 TAS2R3 LSM6 HSD17B13 DLD CFTR OTUD4 LAMB1 MRFAP1 PIK3CG WEE2 CRMP1 CCDC110 GBX1 CXCL5 NPNT HNRNPDL IRF5 PALLD PILRB NDUFC1 GUCY1B1 CBLL1 TMEM154 ZNF862 COL17A1 COPS6 ANK2 FRAS1 CAV2 TRAPPC14 LMOD2 SND1 FAT4 OTOP1 UBN2 DNAJB14 ZNF655 UGT8 AVL9 AZGP1 AP1AR OPA1 NAMPT PARD3 GK2 KLHL8 BLTP1 KIAA0232 STMP1 FAM180A CREM BMPR1B SPARCL1 TKTL2 OPN1SW TMUB1 INTS12 FGA FAM3C EREG ARPC1A NRF1 FAT1 TBCK BCAP29 VIPR2 RASA4 PPID COX18 ZNF800 NUP205 SLC12A9 ARMC10 EPHA5 GRPEL1 CFI SLC26A4 RASSF6 TMEM176A MOSPD3 PLA2G12A ENAM GAR1 PPM1K SDAD1 AMTN TRIML2 ZNF248 MEPE MTHFD2L KLRG2 DCK IFT22 VEGFC C4orf50 GPR37 LIN54 FAM241A NEIL3 IFT56 ST7 GPR22 RCHY1 BANK1 PRSS1 ATR HAND2 SMURF1 ZNF777 PMPCB OR6B1 HPGD TMEM144 CXCL13 KIAA1549 METAP1 HSD17B11 DDIT4L NFKB1 EPHB4 SPACDR MEST COPS4 ABRAXAS1 LRBA SLC35B4 S100P CYTL1 PPEF2 WDR17 UFSP1 FASTK TSGA13 PARP12 TAF6 TMEM128 ENPEP FIS1 CPA1 MRPS18C HELT NOS3 GSTK1 PRKRIP1 PABPC4L CLCN3 OR2A42 MAPK10 PVRIG PRSS58 NUDT6 RNF133 ING3 LRWD1 PPP2R2C SPAM1 SLC37A3 SEC24B ARHGEF35 WDR86 BMP3 TMPRSS11B PLRG1 ARSJ C4orf36 ZNF398 AOC1 PAPSS1 DPY19L1 TPK1 CALD1 TNIP3 LUC7L2 CLCN1 STRA8 SVOPL SULT1B1 FOXP2 OPRPN UBE2H SMARCA5 FBXW7 NPY1R CXCL10 SSBP1 PRR27 AFM PAQR3 CABS1 SLC13A4 MGARP MTPN UGT2A1 EPGN HMGB2 OR2A25 ESYT2 GIMAP1 WNT16 PRKAG2 ABHD18 SPCS3 ADH5 DDX60L SAMTOR CTTNBP2 AGBL3 GYPA KCTD9 TBC1D9 ANKRD17 TMEM192 RNF148 CFAP184 CNPY1 PDIA4 GNB2 ADAD1 EXOSC9 TAS2R38 CXCL3 TSPAN12 CLDN22 GNRH1 PODXL ART3 EVC RARRES2 ABCE1 C4orf51 CCDC158 LARP1B ZCWPW1 CPA2 IL15 NAA11 AFAP1 BMP2K SAP25 SNX25 PNPLA8 SLC25A4 RELN GIMAP6 HTRA3 ARHGEF5 KLKB1 TLL1 SPDYE3 MYOZ2 YTHDC1 AFF1 AKR1B1 ZNF775 RPS3A ALPK1 PITX2 LSM8 HILPDA STBD1 ASB5 KDM7A GPRIN3 FAM131B CLDN24 CXCL8 ADH4 TRPV5 TDO2 ORC5 TRIM60 ZNF277 PSAPL1 WDR91 CYP3A7 CTSO AGAP3 ATXN7L1 RNF175 HSPA4L SLC4A2 ODAM CEP41 FAM185A ODAPH UFSP2 RNF145 ABLIM2 SULT1E1 PRMT9 SPDYE2 FBXL13 ATP6V0A4 CCSER1 LRRC17 TRAPPC11 LRAT SERPINE1 HTR5A MRPS33 WASL PDLIM3 SLC10A6 MAML3 FLNC ACHE ZSCAN21 PLXNA4 CENPE MKRN1 ACSL1 KRABD3 GASK1B ZNF3 EDNRA PPA2 DAPP1 CFAP299 JAKMIP1 CUL2 TCAF2 CYP4V2 BTC MEPCE EPO GPM6A ASIC3 PRDM8 AMBN SLC13A1 DSPP IBSP FGG CFAP43 RXFP1 TLR2 G3BP2 ZYX CDS1 ANKRD7 PRKAR2B ZNF467 ZNF789 MOGAT3 C4orf33 SYNPO2 GIGYF1 MOB1B FGF5 POLR2J2 WWC2 PLK4 CXCL9 ZC3HAV1L SPDYE2B FRG1 AKR1B15 TFEC NKX6-1 FAM149A NAT16 THAP6 FZD8 SAP30 SCARB2 SMO PAX4 PIP MYL10 COQ2 ARHGAP24 STAG3 NPY5R GPC2 ZNF786 LRRC4 DMP1 MMRN1 SMIM43 STK32B MTNR1A IMMP2L BPGM CYP3A5 GRM8 TAS2R41 REPIN1 ZNF783 TRIM61 NDST3 ATP5MF C4orf17 STAP1 ZC3HC1 RAP1GDS1 IRF2 NRCAM SOWAHB PTPRZ1 GPAT3 FBXO8 KCNH2 PGRMC2 HTN1 ABCB8 STOX2 RBM33 SH2B2 WNT2 AP1S1 SCD5 CYP3A43 GRID2 NAP1L5 SMR3A POU4F2 CYP2U1 ZNF212 LEP ARHGAP10 FHIP1A TRIP6 ANKRD50 EGF EFCAB10 DGKI DKK2 FSTL5 OR2A12 CDKN2AIP STATH TAS2R40 GALNTL6 AP4M1 TMEM140 CASP3 JADE1 CNOT6L FGFR3 SLC25A31 PDLIM5 PCOLCE TRIM24 TRRAP ZNF282 USP38 TMEM178B COPG2 MGAM2 THAP5 TIFA NDNF MCM7 TMEM229A C4orf46 UGT2B28 MAD2L1 GARIN1A

Column: leu2016314x5.xlsx-Table_S3-Unnamed_11
Caption: Click here for additional data file
Genes (923): HELT SLC10A6 DYNC2I1 ZNHIT1 PLK4 AZGP1 KLHL2 PRKAR2B SMIM43 ATP5MF-PTCD1 PILRA PRSS37 ANKRD50 GRIA2 TRMT10A AKR1B10 ANXA3 EXOC4 NAA38 HSD17B13 ZNF212 CAV1 MDFIC SMO DNAJC2 SLC37A3 MAP9 CCDC71L TMEM128 RNF175 EPHA5 SPACDR XRN1 POP7 ATP6V1F KCNH2 TMPRSS11D PRR27 HSPA4L TRPC3 RXFP1 ALB SOFU1 TRAM1L1 INTU NAA11 SPATA4 ADH6 GASK1B SRRT CTSO PCDH18 GLRB POU4F2 SMARCA5 CPA5 AGFG2 NAAA ST7 OR2A12 ZNF783 GC SSMEM1 WEE2 BMP3 SLC12A9 OR2A42 AKR1D1 ACSL1 LEP TADA2B PRKAG2 GATB PRDM8 CDKL2 CDS1 CRYGN TCAF2 GJC3 MUC12 DDX60 ANXA5 OR9A4 USP38 MYOZ2 LEF1 LSMEM1 EVC MBLAC1 ZC3HC1 TRIM61 COL25A1 NAMPT CDK5 CYP3A4 GUCY1B1 EFCAB10 S100P ZNF394 HMGB2 MUC17 MMAA TRIP6 LRRC4 MSX1 AFF1 NUB1 PVRIG CCDC136 NAT16 CAMK2D GPM6A ASIC3 LRWD1 UGT2B4 GRSF1 NUP54 CCNA2 FBXW7 KLHL8 EPHB4 STAP1 SLC10A7 MEPE TMEM168 GBX1 PLXNA4 TIGD2 ADAM29 MGST2 UFSP1 HERC3 MANBA CFAP96 AP4M1 PPP2R2C SPARCL1 MOSPD3 BMPR1B C7orf33 CLGN DNAJB14 SORCS2 IRF2 CASP3 PNPLA8 TMEM139 ANKRD17 AFM TBC1D14 TSC22D4 NDST3 DENND2A F11 PLA2G12A KRABD3 ARHGEF38 CLCN1 BPGM CPE GYPB ADAD1 NOBOX CXCL2 CTAGE4 MRPS33 SMARCAD1 KPNA7 NPY1R SAP30 STATH UCP1 TACR3 RRH THAP5 METAP1 LRP2BP TAS2R40 H2AZ1 C4orf50 MOGAT3 FRG2 AFP LRAT TRRAP UGT2B11 FLNC SEC24D JAKMIP1 PF4 JCHAIN OPN1SW PPID CYP3A5 SH3RF1 TMEM144 GAB1 BBS7 HADH FGA KMT2E PTPRN2 HPF1 FREM3 TLR3 REPIN1 PMPCB ANKRD36 ZNF398 TMPRSS11E ZGRF1 CUX1 CXCL11 UPK3BL1 PPP3CA ANKRD7 SGMS2 PRSS48 C4orf36 G3BP2 WDR86 C4orf17 ARPC1B TMPRSS11A UGT2B15 OPRPN NAA15 JADE1 CXCL1 RINT1 KLKB1 CENPU ADH1B PIP TMPRSS11B LUC7L2 TIGD4 NYAP1 DCHS2 FAT4 DPP6 ARSJ ZKSCAN5 NRF1 GARIN1B NAF1 CNPY1 FAM47E CFAP97 ARFIP1 MUC7 TPK1 ATP5MF DCTD UBE2H ABCF2 AFG2A ANAPC10 KCND2 FBXL13 BAIAP2L1 ASB10 TRIML2 ENPP6 LRIT3 LIN54 CENPE GALNTL5 HYAL4 ODAPH HPSE CADPS2 POLR2J2 NRP1 FSCN3 FDCSP SPCS3 UGT8 NEIL3 EPHB6 ABCE1 TSPAN33 SHH HNRNPD TSPAN12 ZC3HAV1 CPA1 KLHDC10 POT1 SMARCD3 OR2A1 DNAJB6 MFAP3L COQ2 PRSS58 MTHFD2L LRGUK HBP1 PRKRIP1 SMR3A RAPGEF2 PPP1R35 COL17A1 STBD1 CAPZA2 CNOT6L C4orf46 PCOLCE UBE3C SND1 ZNF827 SPDYE2 ZNF425 OTOP1 ZCWPW1 GIMAP1 RAB19 PITX2 TCAF1 CYP2U1 CHRM2 FBXO8 DAPP1 CBLL1 SAP25 NR3C2 AGK RNF133 ZNF777 TMEM178B CFAP43 NOM1 NUP205 TRIML1 SLC4A2 PTN MGARP PRKG2 MUC3A OR2A5 RNF32 CYP4V2 BUD31 ACHE CENPC FRG1 ASB5 MOB1B DNAJB9 CXCL6 WFS1 CLDN15 TRIM60 STX18 ASIC5 MAD2L1 CLDN22 RPL34 TMA16 EGF LRRC61 GPR22 FHDC1 FASTK STPG2 NKX6-1 CXCL8 CFAP184 XRCC2 OR2AE1 FAM185A PSMC2 CUL2 SLC25A4 SMAD1 NPFFR2 PIK3CG PARP12 FAM180A TMEM176B TAS2R3 FEZF1 ZSCAN25 CFTR SFR1 IMMP2L MGAM CYP3A43 MKLN1 AKR1B1 ATOH1 SPMIP2 GAR1 ZBED8L STMP1 QRFPR PARM1 UGT2A3 ELF2 FHIP1A MRFAP1 FAM13A CREB3L2 LYAR PODXL SLC26A4 BLTP1 CALD1 DGKI TRAPPC14 PLOD3 PRIMPOL LARP1B ABRAXAS1 DMP1 ZKSCAN1 SEC24B GPRIN3 DUS4L ZNF775 IFT56 EPO GIMAP4 LRRN3 FAT1 UGT2B17 SLC9B2 SLC26A3 HPGDS PPA2 TBCK AGA DPY19L1 COPG2 OR6V1 PPP1R3A TIFA PRSS12 CNPY4 AGAP3 ZNF277 SOWAHB ADCK2 TTC29 TMUB1 ATR MKRN1 CPA2 PDLIM5 DCLK2 TRIM2 LRCH4 SHROOM3 MAML3 HIPK2 CSN1S1 LRBA IBSP LMOD2 EDNRA BRAF BANK1 CSN3 FGF2 GPR85 TNPO3 FBXO24 PRDM5 FRAS1 C4orf51 HHIP EIF4E ARHGAP24 TLR2 ALPK1 CCSER1 MAN2B2 DLD CSN2 ART3 DDX60L RNF150 CXCL13 VIPR2 AGBL3 COPS6 OR2F1 CTTNBP2 RELN HELQ DENND11 ATXN7L1 OR2A2 ASB15 TAS2R16 SSBP1 NPTX2 WDR91 PPEF2 CHPF2 TLL1 DOCK4 ZNF467 ACTL6B HILPDA MCUB OR6B1 COX18 ANK2 ABCG2 PPBP MAB21L2 PDE5A ENAM CXCL5 TNIP3 SLC39A8 ADAMTS3 OR9A2 TKTL2 TMEM184C ARMC10 ENPEP SVOPL TFEC CXXC4 IRF5 PTCD1 RCHY1 SPOCK3 LSM6 IFT22 NRCAM DCK FABP2 CCDC158 ING2 GUCY1A1 ABLIM2 NCAPG2 ADH4 CHCHD3 TFR2 TMEM140 AHCYL2 SLC35B4 TRIM24 OSTC HTN1 CLCN3 CNTNAP2 CDKN2AIP PGRMC2 CASP6 KLF14 PSAPL1 PRMT9 CYP3A7 ARHGEF35 TRPV6 SCRG1 SPAM1 ZSCAN21 SCARB2 LAMTOR3 SCOC SCD5 UGT2B28 NPY2R HERC5 CLEC2L MCM7 COG5 PPM1K PALLD ING3 FGB NAP1L5 OR2F2 TAS2R38 TAS2R4 GIMAP7 TMEM229A MNX1 FNIP2 TAS2R41 THAP6 SLC26A5 ELOVL6 RBM28 GIGYF1 GAL3ST4 UBA6 METTL2B NUDT9 NPNT GLRA3 EZH2 HTN3 BBS12 ANKRD30A EXOSC9 ELMOD2 MND1 ZNF282 TACC3 ADH1A MRPS18C WNT16 BLOC1S4 HTR5A CPA4 GNRHR SYNPO2 CEP41 GPC2 NOCT SLC25A31 TAS2R5 ZNF789 ARF5 TRIM56 CCNY CYTL1 UGT2B7 STRIP2 RASA4B FGFR3 ZNF786 TMEM130 ZC3HAV1L AP1AR STRA8 RASSF6 CAV2 MFSD8 HPGD SFRP2 AADAT ABCB8 GALNT7 HNRNPDL ODAM AVL9 GSTCD IQUB CXCL9 TMEM154 TECRL CFI PDHA2 FOXP2 AFAP1 PCDH10 RAP1GDS1 ZNF3 PRRT4 CDHR3 MMRN1 TSGA13 PILRB UNC5C CEP44 GARIN1A NEUROG2 AMTN ZYX NOS3 SERPINE1 FAM149A STAG3 VEGFC KLRG2 OR2A25 AKR1B15 SRPK2 LARP7 MTNR1A CYREN DDIT4L SDAD1 VGF UGT2A1 PLAC8 HSD17B11 CALU UBE2D3 INSIG1 ADH7 SORBS2 UGT2B10 ATP6V0E2 UBN2 PAQR3 OTUD4 PTPRZ1 ENOPH1 RASA4 KMT2C HTRA3 MTPN ZNF800 IMPDH1 AREG C4orf33 SLC13A4 GPR37 ORAI2 POLR2J PDAP1 PLRG1 IL2 GRM8 NDUFC1 TMEM213 CXCL10 TAS2R60 GYPA AASS CPED1 RPS3A EVC2 EPHA1 TBC1D9 PABPC4L KIAA0232 EN2 NDUFB2 ARHGEF5 NOAZFP FAM131B EMCN MET NDUFA5 RAB33B LMBR1 SPDYE3 KIAA1549 GNRH1 RBM46 SCLT1 TMEM131L PTPN13 KEL SPRY1 BDH2 WDR17 KDM7A USP53 GRPEL1 FAM3C FZD8 SULT1E1 ARPC1A UFSP2 ETFDH UTP3 THAP9 NEK1 CREM LAMB1 CFAP299 MEPCE TET2 LETM1 INTS12 TMEM176A SAMTOR WDFY3 ANTXR2 AP1S1 SLC7A11 SYPL1 ATF7IP2 OPA1 CRMP1 TSPAN5 AIMP1 ABHD18 MYL10 SEC31A STOX2 LAMB4 GCC1 RUFY3 MEST ASZ1 GIMAP2 SH3D19 CUL1 MSMO1 BCAP29 SH2B2 YTHDC1 TRIM4 SLC4A4 PYURF PAPSS1 CNOT4 ORC5 RWDD4 FGG SPP1 WASL ARHGAP10 RASGEF1B TRAPPC11 TMPRSS11F CCNI GALNT11 ZNF655 GNB2 ARLN IFRD1 SNX25 GALNTL6 SNCA PIGY BMP2K BTC CXCL3 HAND2 FIS1 ESYT2 CLDN24 GK2 GYPE ATP6V0A4 CISD2 TAS2R39 ETNPPL TDO2 USO1 GIMAP5 CCDC110 TMEM150C LAMTOR4 MRFAP1L1 FAM241A SMURF1 ZNF862 CLEC5A ZNF746 ALKBH4 GSTK1 DSPP STK32B RHEB SMR3B PDGFC ANKRD37 PDLIM3 CASP2 CCNG2 EPGN OR2A14 AMBN ZNF248 TBXAS1 TRPV5 LHFPL3 PDIA4 TES PARD3 IL15 METTL14 RNF145 ADH5 MAPK10 FGF5 GIMAP8 RBM33 ACTR3B INPP4B GJD4 IL21 NDNF FSTL5 POLR2J3 PKD2 DKK2 ZBTB49 NPY5R WWC2 NUDT6 ANXA10 PAX4 PF4V1 MRPL1 ADRA2C KCTD9 TAF6 GIMAP6 ACTR3C NFKB1 PUS7 SULT1B1 MTTP NAPEPLD CPSF4 SPDYE6 OR2A7 ZFP42 TMEM192 PRSS1 RNF148 CTAGE8 SETD7 GRID2 CBR4 COPS4 SH3TC1 TMEM209 LRRC17 CABS1 SLC9B1 WNT2 SLC13A1 RARRES2 PAXIP1 NDST4 HERC6 EREG

Column: leu2016314x6.xlsx-Table_S4-Unnamed_4
Caption: Click here for additional data file
Genes (37): ANKMY2 IGSF22 NALCN RPRD2 CYP4A11 PTGIR GOLGA6L2 TCHH ATP8B4 NOTCH2 ZNF41 KRTAP15-1 PLD1 HOXD3 SEMA7A NEFH USP29 TRIM64C RTL5 SMIM2 SLC9D1 ADH6 MUC22 MPRIP PADI3 EFHB TINAG MTOR ADAMTS5 ADRA1D ZC3H13 ACOXL TMPRSS13 MEGF6 ZFHX3 ATP6V1B2 AFF3
